Paper: PMC8692249 (part 2 of 2)
Gene lists read by software from the paper's tables and supplementary files (Rummagene). Names were converted to human gene symbols, whatever the organism studied; row order is not kept.

Column: DataSheet_3.xlsx-Tex_DEG-Unnamed_0
Caption: genes (DEGs) upregulated in the Tex vs. Teff cell comparison in three cancers ( **Supplementary Table S3**)  Differentially expressed genes of Pre_exhaust and Tex cells compared with Teff cells in three cancers  Click here for additional data file
Genes (250): CTSB FOXP1 KPNA2 SKIL FASLG OSBPL5 TNFSF10 PTCH1 IL7R RAB27A SERPINB6 NEDD9 MCM3 CD200R1 SMC4 ITGAE MTHFD2 CCDC141 SAMD3 PDE4DIP PLSCR1 CEP78 CD38 DDX3X SLC1A5 CCR5 PTGER2 IRF4 MTHFD1 KLRG1 ACP5 MYO1E PHLDA1 C1orf162 TNFAIP3 FCRL6 SNX9 AGTPBP1 PDCD1 TUBA1B WARS1 PFKFB3 TOX GBP2 ITGA5 DUSP16 GAPDH SMC2 TNFRSF9 COTL1 NASP TFRC TRAFD1 KLRD1 LAP3 HSPA1B FGR ADRB2 TMPO MCM7 ADGRG1 SYNE1 ITGAM FGFBP2 FCGR3A CXCR6 DDIT4 JUN IFI44 ENTPD1 HAVCR2 CASP3 HLA-DRA MYO1G PATL2 MCM6 BIN2 HAPLN3 RNF19A IL2RB PLEK TRAF5 SLC43A3 BBS2 APOBEC3G SIRPG CD82 CREM TXNIP CCND2 CD27 PLEKHA1 SAMSN1 FLNA PARP8 NR4A2 PDE4B ITM2A AKAP5 GOLIM4 BCL2L11 LYST APBA2 ZNF600 RAB29 HLA-DMB LAIR1 CD69 ARHGAP18 MYO7A IFNGR1 LDHA TNFRSF1B NDFIP2 FUT8 TARP SKAP2 ENPP4 ETV1 GK5 TPM4 VCL AOAH S1PR5 C1orf21 KLRF1 ADORA2A TBC1D4 ADHFE1 TES OAS3 ASB2 DUSP4 LITAF ALOX5AP CD101 PRMT2 SH3BP5 PTPN7 PAM TTN MCM5 CCL3 PTGDR CX3CR1 RCBTB2 FOS SCCPDH ADD3 SNAP47 GALM CSF1 SORL1 INPP4B TTC38 TIGIT ST6GAL1 ATP10D DSTN KCNA3 TMEM106C RSAD2 RASA3 ITGA1 LDLRAP1 UBASH3B XBP1 SIPA1L1 TBCD AHNAK RGS1 IL6ST NFKBIZ ATP8B4 TGFBR3 ID2 SLA STMN1 S1PR1 NAB1 TANK SYNE2 N4BP2 ZBED2 TBL1XR1 OASL GAB3 AFAP1L2 STK38 POFUT4 MCM4 CTLA4 USP28 SPON2 TCF7 NOL4L P2RY10 GGA2 GZMH SAMHD1 PRSS23 CBLB FCRL3 ACOT7 ICOS PTPN22 CCL4 KLF3 IFNG PRKCB PTPN4 ADAM8 SLC27A2 IFI44L TC2N MX1 JAML HIF1A PDIA6 PELI1 IVNS1ABP SLA2 KLRC1 HLA-DRB1 SRGN PCNA SARDH RBPJ YARS1 RGS2 SEL1L3 NUSAP1 HNRNPLL KIF20B ANXA5 ABCB1 LILRB1 ENOSF1 CD74 CXCR3 GIMAP5 EZH2 ABCG1 CDC42EP3 PHTF2 PAG1 PXN GPRIN3 VCAM1 GSAP

Column: DataSheet_3.xlsx-Pre_DEG-Unnamed_0
Genes (126): TES FCRL6 PLEK PIK3R1 OSBPL5 PIK3R5 PDCD1 ADD3 DUSP1 RGS2 TTC38 STK38 TBCD CD28 KLRD1 HIF1A ABLIM1 GZMB KLRF1 GGA2 CD44 PPP1R15A CD74 ITM2C P2RY10 ITGAM CXCR6 ITGAE CD82 CD27 RGS1 POFUT4 CX3CR1 TNFAIP3 S1PR5 ADGRG1 JUNB MYO1G FOS PRF1 JAML MTSS1 GZMH TBL1XR1 ZFP36 SAMHD1 IFNG XBP1 GPRIN3 SKIL S1PR1 HLA-DRA FGFBP2 SYNE1 ID2 GNLY CEP78 ITGA1 RAB29 CCL3 RCBTB2 BIN2 UCP2 NR4A2 LYST LILRB1 SPON2 ITGB7 PATL2 SH3BP5 PTCH1 FGR PTGER2 ICOS GZMK BTG2 ALOX5AP SELL CD69 PRMT2 DUSP4 C1orf21 ADRB2 RASA3 RBPJ TXNIP PXN SAMSN1 GPR183 DDIT4 CXCR4 ITGB1 FCGR3A LDHA CBLB ZNF331 DSTN LITAF GK5 DNAJB1 PLEKHA1 JUN TENT5C CREM ITM2A NFATC3 PDE4B NKG7 RPS6KA1 ADGRG5 DUSP2 CCL4 NFKBIZ COTL1 UBE2F NFKBIA FLNA SIRPG GYG1 VCL PRSS23 LPAR6 TGFBR3 KLRG1 TARP TANK

Column: DataSheet_3.xlsx-CRC_Tex_DEG-Unnamed_0
Genes (963): GIGYF1 PSMA1 DZIP3 DBN1 TMEM106C MED15 TNFSF4 MAPK1 EIF2AK2 CD44 LAP3 DNAJC9 TNFAIP3 SGK1 NLRP1 EEF1B2 PPP3CC KLRD1 PHLDA1 HSPA1L ATP10D GPSM3 FXYD5 SAR1A CYCS TBCD TAOK3 PRDX6 SAMHD1 TRAFD1 SIGIRR PPP1R15A RAD21 TNFRSF1A CTNNA1 PLPP1 SAMSN1 SH2D3C SNRPB FEN1 PLEKHA1 GLG1 ELOVL5 UBASH3B PCLAF NAAA CST7 S100A6 GIMAP8 NEU1 CASP3 TPT1 SNRK SMARCAD1 C3orf38 CENPT AOAH MYO6 HNRNPLL NKG7 ZEB2 SCCPDH CKLF-CMTM1 STAM WHRN GTF3A CCR1 DDX3X C9orf78 GIMAP5 ATM PIP4K2A CBX5 PMF1 RPS8 ARL4C AHI1 HMGN2 EIF4B CHORDC1 CBLB ITGA2 RBBP8 TTN HSPA1B SAMD3 IDI1 KCNK5 TRNT1 ZNF600 PTPN22 CEP78 USP28 FLOT2 GZMA CCNE2 KPNA2 CLK1 GIMAP6 MYBL1 SOD1 ARHGAP1 LIMS1 CCL3L3 APOBEC3C TOB1 FANCA CD9 TMEM14C IRAG2 CD96 MYO1G ARPP19 EEF1D KLRG1 PPA1 GOLIM4 MCM6 CD101 RPL4 APMAP VEZF1 HLA-DPA1 RPL19 ETV1 IL21R DUSP1 GPRIN3 DUT PPP1CC PCMTD2 TMEM71 PLEK ZBTB44 RPS27A HLA-DRA RPL36 MGAT4A SLC43A3 NELL2 RAB37 SRSF7 PILRB INPP4B KCNAB2 KRT81 RPS11 JAK3 TMEM120B ATP5F1C ST6GAL1 PELO RGS2 RBL2 TYMP CDC42SE2 CDKN2C TC2N H3-3B HERPUD1 ELF1 NASP TES HAT1 C11orf21 SYNJ2BP HPGD ACAT2 VCPIP1 PAM ARLN RAB9A CRIM1 RGS16 TBX21 GIMAP1 DUSP4 SURF4 SUSD3 RFTN1 ODC1 PTGER2 CCNA2 ERI1 ADAM8 RAB3GAP1 IL16 NR4A1 JAKMIP2 GMNN GALNT2 DOK2 CREM PRR29 ECE1 C1orf162 RPL8 TPX2 SERTAD1 SLC3A2 FCRL3 OXNAD1 PMF1-BGLAP SDCBP GSTK1 PTP4A2 TCF19 DENND1B ISG15 ITM2C CD5 LEPROTL1 CD48 GEMIN7 CCRL2 FCGR3A RAP1GAP2 PELI1 RAB29 BUB1 RPL37A DENND2D RGCC RHOF HSPA4 PDCD4 PMAIP1 ZGPAT PHTF2 ASF1B CCDC50 STK17B DGKH ZAP70 LRRC28 LYAR HSPD1 GIMAP7 DUSP10 VIM TGFBR1 PRMT2 TK1 HLA-DRB1 ENOSF1 CSGALNACT1 SLAMF7 FLOT1 ADGRG1 IRF4 HLA-DMA ST8SIA4 S1PR1 FDPS PIK3IP1 RPS5 SUSD6 C8orf44-SGK3 RCSD1 SLC44A2 CKLF AFAP1L2 RPS3 EIF3L INPP1 WARS1 RIPOR2 CYLD MCM2 P2RY10 ZNF331 RPS19 TSC22D3 NFATC3 SGMS1 HSPE1 CLIC1 FKBP1A KLRF1 FYN TTC16 TMEM63A MYO1E GOLGA4 GRK6 CACYBP ZNF655 CX3CR1 OAS1 COQ8A ACSL1 FOXP1 UBE2A TTC38 MYO7A SEL1L3 SMC2 FGD3 DENND4B ADCY3 VCL EMP3 CFAP20 TSPAN32 ITGAM A2M CAPG THEMIS2 ATP8B4 NCF4 RPL37 PTP4A1 ZNF32 BTN3A3 UBE2G2 SMC1A QSOX1 SEC24C RAP1B TLE5 KLF3 DNAJA1 CXCL13 CTSD CD244 PPT1 SPN EIF4A3 RPL10A RHBDD2 XBP1 BAZ2B ENTPD1 FLI1 BTN3A1 NOP58 CD74 OSBPL5 PGK1 RPL30 LAT2 TARP GZMH ATP6V1C2 RPS16 MCM3 OFD1 RPL11 LDLRAD4 CDKN2D FDFT1 IDH2 BTG1 IFI16 SKIL PTPN7 SOX4 PLAAT3 SH2D2A LPAR6 KDM5B CCND2 CYTH1 RPS25 DSTN BIRC3 CRYBG1 TNFRSF14 PSMC3 CKAP2 CD63 AHR SIPA1L1 LAG3 TMEM70 IL6ST PPM1G FANCL IFI6 STAT4 GTF2B IFNGR1 HAVCR2 TPST2 RALA SAE1 TNRC6B CKS2 RPL32 LIME1 GPR171 SYTL1 NAMPT SLC7A5 KNTC1 ENO1 ACP5 CENPM NEDD9 LPCAT1 FAM3C CALM3 INPP5F SLC7A6 FKBP11 SPSB3 RSAD2 PRKAR1A SLC15A4 SERPINB6 MAP4 JAML ADHFE1 RPL7A FGR CD53 HMGB2 SYNE2 CSF1 CDC42SE1 ZWINT RASGEF1B DIP2A IGFLR1 CNOT6 PRC1 HSPA8 ARHGAP18 S1PR5 HSPA5 STK26 CD8A RPL5 CTSS CTLA4 ZBED2 PSMA2 GPR183 CDC42EP3 KLF12 BBS2 TBL1XR1 KCNA3 DCAF8 CORO1C SESN1 WDHD1 EPSTI1 LPP FKBP5 FAU ECI2 ZNF683 LILRB1 RPS15A TNFRSF25 C7orf25 WIPF3 TOP2A ATP1B3 PON2 RPS23 KIF20B SHMT2 GPD2 AHNAK BCAS4 TCF7 IFITM1 PEPD PDCD1 YEATS4 SLC4A5 HDLBP EZH2 ITGB2 CENPE UTRN PTPN4 IRF1 TANK PPP2R5C CTDSP2 ATAD2 ANP32E TPM4 MAST4 HSP90AB1 PATL2 RPL18 ACOT7 CCT8 S1PR4 MYO1F CCDC141 TNFSF10 YWHAE CLIC5 GIMAP1-GIMAP5 ACAA2 BRD2 TMSB10 EEF1G LDHA RGS1 H2AZ1 TNFAIP8 ARHGAP45 PIK3R5 TMX1 BARD1 PAG1 PFDN5 LGALS3 SLC39A10 RNF125 STK10 FANCI SLA TIPE2 PTCH1 PARP8 HK1 SDC4 RPS18 ALDOC CD27 ITGAE RPS12 NR4A2 SKAP2 ENPP4 ITGA1 DDX60 CD300A STK38 SRGN FAM107B HSP90AA1 IL10RA RPS2 TNIP3 S100A10 TRAF5 NAB1 SPON2 MCM4 CD69 TUBA1B SRGAP3 PCNA STING1 SORL1 TRAF3IP3 TNFRSF9 RPS10-NUDT3 CCND3 CD58 ID3 ICOS MAD1L1 CD7 CALM1 ATG16L2 DNAJB1 IER2 VSIR RORA UBA52 EZH1 NR3C1 NUSAP1 LRRN3 RASA3 RPS20 TPI1 LITAF FOXO1 KLRC1 DCAF5 TMEM123 EED MBP RAN RPLP2 OAS3 STAT6 PDIA6 CCL4L1 TYMS CD82 CXCR4 CENPN GIMAP4 KIF2A TMPO HAPLN3 BIN2 FCGR3B CENPF NUDT21 HLA-DMB JMJD6 B3GNT2 SEMA4A PFKFB3 HLA-DRB5 FCMR CTSB TSPAN5 MOB3A ZFP36 CCR7 NHERF1 BCL2L11 YARS1 LY9 SARDH PLSCR1 IFI44 METTL8 RPL34 RHOG PRDX3 ITPR1 SLC38A2 MFNG FBXW5 GALC ASPM SLC5A3 TNFRSF18 NPRL2 IFNG ZNF276 RPL14 SQLE ARID5A RPLP0 CDK1 HIF1A CD38 HSPB1 NAP1L4 SAMD9L NDFIP2 CRBN EFHD2 IL2RB OASL NCR3 C1orf56 PHTF1 CYBA CALCOCO1 RHOC ID2 SCPEP1 NFKBIZ GZMM ITGA5 SLA2 C16orf54 TXNIP MCM7 LYST ZNF652 CAPRIN1 DUSP16 KLF2 SYNE1 HEATR5B JUN FRMD4B IQGAP1 SH3BP2 RRM2 TMEM181 RPL35 ZEB1 CD2 AKNA SLC25A5 ICAM2 MCM5 VDR ANKRD28 ITGAL SCML4 ZC3H12A PITPNC1 PFKP AKAP5 AGTPBP1 LIMD2 RGS14 POFUT4 PLAC8 PRKCB YPEL5 SMC4 NOL4L IL32 RYR2 KRT86 DAPK2 MYL12A ITM2A ADAM19 CCL3 CCR5 ADORA2A IL7R HLA-DQA1 HLA-DQB1 UCP2 PRR5 ARHGAP25 TBC1D4 RPS4X TRAPPC2 AGO2 GBP2 TRAT1 RNF44 TRPS1 TIGIT RASGRP2 SYT11 MPHOSPH9 IFI44L ZNF410 GCNT1 SP140 SLC1A5 ITGA4 FBXO32 CD47 ADGRE5 FGFBP2 GK5 S100A4 STAT3 HCST VDAC1 TGFBR3 RPL10 NFAT5 MKI67 NLRC5 BHLHE40 BST2 TTC24 SUN2 SLC27A2 TNFRSF1B SLF1 VEZT GLA RCBTB2 LSP1 PAFAH2 ABCB1 IFITM2 PDLIM7 RNF126 DDX6 PTPRK OTULIN FASLG CCL4 WDR45 SNX9 ASPH AXIN1 SH3BGRL PDE4DIP RPL31 LDLR ARHGAP12 C1orf21 RBPJ TFRC MAPRE2 CYTH4 RPS6 RANBP1 NOP53 CXCR3 WNK1 DHRS3 RPL13 COTL1 CD70 TSPYL2 RPL3 CD52 MX1 MYO5B CPNE7 PZP EGR2 ABCG1 APOBEC3G RFC2 RPL27 CD83 HMGN1 NFKBIA MRFAP1L1 TCP1 FLNA SASH3 APOBEC3D MTHFD1 PAXX LAYN USP18 GPR137B RASSF1 MAST3 LAIR1 MATK DDIT4 SFXN1 EPB41 CCM2 SELL GABARAPL1 ALOX5AP PRF1 ADD3 RUNX2 RPL15 FCRL6 PKM PARK7 RPS14 EHD1 CAPN2 TSPYL1 RACK1 EZR SNAP47 RPS29 ZNF267 RNF19A CARD10 LY6E EIF4E3 RCAN3 IQGAP2 CHMP3 TOX BTG3 FTL RPS6KA1 EEF2 G3BP2 CMC1 GMFG RNF166 CCDC88C CD200R1 TSEN54 CRTAM SDR39U1 PABPC1 FOS APBA2 STOM STMN1 RPS13 CDK6 CDK2 RPA2 MCL1 SLC39A1 VCAM1 DYNLL1 HSPH1 PYHIN1 GAB3 PRDM1 DGKD B4GALT1 CTSA PXN MCUB UBE2T MTHFD2 PARP9 LDLRAP1 RPS9 ARID5B STIP1 GABPB1 DAXX ARHGAP30 PRSS23 CXCR6 RPL23 RPL27A SOCS1 PLP2 RAP2B CDC25B C6orf62 GALM GAPDH GPR25 HSPA1A PTGDR SIRPG CDKN1A UBR7 PIM3 AKIRIN2 RAB27A EIF5 ADRB2 PDE4B GEM SH3BP5 IVNS1ABP CLNK CALHM2 TENT5C CMTM6 CYTIP PTTG1 RGS19 ASB2 SYNGR2 CHN1 GSAP PDE3B GZMB RPL13A TFDP2 RRM1 CAMK1 TUBB ARHGAP9 GGA2 NCAPH ASXL2 PTGER4 ARL3 HLA-E CD160 FUT8 RPL35A APOBEC3H RPL29 LAT ITFG2 MAD2L1 PDE4D ANXA5 CLSPN TIAM1 N4BP2

Column: DataSheet_3.xlsx-HCC_Tex_DEG-Unnamed_0
Genes (530): DDI2 SBNO1 CCNB2 TNFRSF9 SAT1 RABGGTA IVNS1ABP CKAP2 TNFAIP3 NR1D2 N4BP2 TARP CD101 CDKN3 S1PR5 PCNA ACOT7 JUN KIF23 BBX IFI44L THEM4 AQP3 ARIH2 HAVCR2 SCAF11 SIRPG NAB1 PLEKHG3 SCCPDH SEMA4A ACP5 DUSP10 PSMD14 CTLA4 PCLAF MX1 SEL1L3 PTPN22 SACS GFOD1 TRIM26 ULK3 ZNF33B ZFP36 LGR6 VAMP1 TMEM43 EIF2S1 ACSL4 SAMHD1 GBP2 PLEC ZNF410 RSAD2 CEP78 S1PR1 PELI1 KLRG1 TMEM116 TXK SPON2 NIBAN1 CEMIP2 FEN1 BTLA ALAS1 ANXA1 KIF20B NUP98 COPS4 ATP8B4 CASP3 SOAT1 ADD3 MKI67 ITGA5 MFSD6 GPCPD1 DUSP16 GBP5 GPR137B CD160 IKZF2 SYTL2 CAT LIMK1 EGR2 LILRB1 SLAMF1 USP28 MCOLN2 PRSS23 DSTN OAS2 FAM219B IRF8 MCM2 NSD2 IL7R CCR5 ZWINT ITGAM SLC27A2 ETV1 CREM ACSL6 CCDC141 MCM7 SERPINB9 XBP1 TGFBR3 SORL1 PSMD1 TMPO NCAPG2 PIF1 SKIL PON2 HLA-DRB1 CLEC2D NEMP1 BIN2 PJA2 PTGDR DDX23 MCM5 KIF20A COX19 DDIT4 GPR183 TBL1XR1 GK5 SRGN ETNK1 ZFP36L1 NUAK2 CD200R1 FBXO9 PFKFB3 SARDH ITGAE SATB1 VCL TSPYL2 ASPM JMJD4 DCP2 CREB3L2 CXCR4 EZH2 INPP4B ZNF331 CDCA7 CBX5 SPRY1 NFATC3 SEC24C IFIT3 LDLRAP1 PDCD1 HK1 PCYOX1 FLNA LTB PWP2 OASL LPGAT1 ZMYM2 TET2 FASLG JAK2 CD74 VEZF1 COTL1 AHNAK FGFBP2 GNPAT INTS7 EPHA4 PATJ SNX9 DUSP2 BRWD1 ABCG1 PRMT2 ARHGAP5 CSF1 SLA2 TCF7 NUSAP1 LITAF PTCH1 TTC19 PCGF5 CXCR6 ACTB TUBA1B SPRYD3 RGS3 PARP8 GPD2 STK38 CDK1 SYNE1 CDK5RAP1 RAB11FIP1 HAPLN3 CCR7 ENPP4 MTHFD1 LIMD1 HELB TAGAP IL6ST PATL2 APOBEC3G TENM1 ADGRG1 KIF19 MS4A6A LEF1 CD55 LDHA BCL2L11 PRKAR1A OSBPL3 PLSCR1 ANXA5 DYRK2 APBA2 STARD4 TOP2A IFI44 CXCR3 DNAJB1 AGTPBP1 AKAP5 PLEKHA1 PTPRE SMC2 RAB18 IFNGR1 IPO9 VCP ENTPD1 ID2 MTSS1 LAIR1 MCM4 TES GOLIM4 ABCB1 GAPDH SELL IRF4 STK26 TC2N IFNG GAB3 PAF1 NEDD9 ATAD2 CX3CR1 YARS1 JAML ADRB2 ZNF600 SQOR VCAM1 ITGA1 ASB2 EYA3 P2RY10 TRPV2 ASH2L HJURP NCAPD2 RGS2 RAB27A MYO1G HMOX1 SLC2A3 TPM4 HNRNPLL TYMS TRAF5 OAS3 TFRC CD38 CCL5 PHLDA1 MYOM2 CALU ENOSF1 ARRDC3 KLF6 TBC1D19 TBCD GNLY SIPA1L1 ABLIM1 KLRD1 AURKB NABP1 CTSB RGS1 GLUL B3GNT2 OXCT1 ELL RASA3 SH3BP5 DDX60 ATP10D DUSP4 ZNF672 NR4A2 MAD2L1 TAGLN2 REC8 SERPINB6 MYO7A NFKBIZ VIM TIGIT PLEK NOL4L SCD STMN1 NSG1 TTN ARL6IP1 GSAP FOS CASP8 NASP SAMD3 TMEM106C ATP6V1A ITGB7 SKAP2 ICOS TUBB4B SNAP47 PRC1 ENO2 TMEM71 GPR68 ZNF91 RBPJ GBP4 SLA PDE4B ST6GAL1 NDFIP2 SSH1 TCF19 TRPS1 C1orf21 MTX3 ARHGAP18 PRDM1 PTPRN2 ZNF430 PAM CAPRIN1 RALGDS ANLN HLA-DRA TMEM63A PCMTD2 ARHGAP12 GALNT3 TYROBP PSAT1 CD27 TRIM22 ZNF79 ADAM8 NAPB FCRL3 TESPA1 RPN1 AOAH PHTF2 TNFSF10 GPRIN3 KPNA2 PPP2R2B UBASH3B MPP7 KIF11 SPAG5 CD84 DENND6A PAG1 MYO1E SYNE2 ALDH3A2 ALOX5AP ZNF266 RAB8B RCBTB2 MCM3 FCRL6 MDM2 ATG16L1 SLC1A5 TANK PTGER4 ITM2A GTPBP1 CD69 SLC43A3 TNFRSF1B PTGER2 KLRC1 ERC1 LASP1 ADHFE1 ZNF559 JUNB IL2RB KCNA3 C1orf162 TBC1D4 BBS2 SMC4 PLK1 GGA2 ADGRG5 HSPA13 PMAIP1 MCM6 OSBPL5 HIF1A ATP1A1 DSN1 PPM1M ACTG1 PRKCB TRAFD1 NDST2 HSPA1B MYO6 STAT3 RASGEF1A TXNIP TPX2 DYNLT3 FUT8 SAMSN1 RAB29 IGFBP3 SNX19 STAT1 CCNB1 SMAD3 TENT5C PDE4DIP PTPN7 DENND2D PTPRM ZBED2 CCND2 WARS1 KMT2C POFUT4 BTN2A2 ZNF83 TOX TMEM50B DUSP1 TP53INP1 IFIT1 HADHA ADORA2A VPS26B MTHFD2 RIPOR2 GCSAM KLF3 MBNL2 ZKSCAN1 GIMAP8 GIMAP5 CD82 PDIA6 NFAT5 PTCD3 PTPN4 CCL4 CCL3 MKRN1 RNF19A DDX3X CENPE HSPA6 CBLB TRAM2 NBN ACTR3 SERINC1 ATR LAP3 ENPP5 PBRM1 GALM TOR3A CLDND1 CERK AFAP1L2 SPPL2A SAE1 FCGR3A GPR18 GZMH FGR CCNF PXN LYST TTC38 CLPX HLA-DMB KLRF1 CDC42EP3 FOXP1 UBA1 BUB1

Column: DataSheet_3.xlsx-NSCLC_Tex_DEG-Unnamed_0
Genes (905): IRF4 FBXO10 RPS2 SGMS1 MYO1F NASP ZNF266 TGFBR1 ATP6V1C2 SURF4 RAB29 POFUT4 SRPK2 SLA PPAN-P2RY11 CTSA TAB1 RACK1 PDE7A SIPA1 ABCB1 RAB3GAP1 PRKCQ CD37 IFIT1 GPSM3 TSC22D3 MAGEH1 PEPD PTPN7 H2AZ1 CKLF-CMTM1 PTGDR PPA1 RPS16 PSMB3 CALM1 RPL37A CD58 ENO1 ETFB GPRIN3 DEGS1 FLOT1 RORA KRT81 ADAM19 CASP3 GPR171 DSTN SMC2 TAGLN2 RRM1 ITGB2 LGALS9 FGR RPL24 IKZF1 SPECC1L QSOX1 TPP1 CDC25B PSMA1 TRAPPC2 S100A4 CALM2 GIMAP5 ZCRB1 FCMR FDPS HAVCR2 CD28 PCNA ALAS1 DENND1B SRRM2 CD101 SMARCAD1 FCGR3A SLC27A2 CTLA4 PPP1R2 MYO7A PLSCR1 CAPG FCGR3B TES IKZF3 RPL35A GALNT2 MYO1E ADHFE1 SUN2 SPON2 CXCR6 MCM7 KLRG1 GLG1 RPS4X TRAF5 LY9 LRRFIP1 R3HDM1 KLF2 FGFBP2 STING1 HDLBP ADAM10 SFMBT2 OAS1 ANXA1 TNIK RBPJ GIMAP1-GIMAP5 GBP2 RPL29 RPL15 IL2RB IFNGR1 FAU TYMP RAP1B ALOX5AP RPS25 TTC24 BTN3A3 MPHOSPH9 LIMK1 TRIM69 PELI1 PZP ADORA2A C16orf54 RPL30 RPL35 FCRL6 ADCY3 ZFP36L1 GABPB1 RAN PIK3IP1 RPL3 HM13 GNAS STK10 HSPA1A SNX9 RPLP0 RPS14 FLNA AHR CBFB RBL2 RNF166 TMEM106C CD38 SPSB3 TIGIT EZR RPS15A PXN VCL EOMES RGCC ANXA5 HLA-DPA1 SLAMF1 TMPO HNRNPLL EEF1D GNS ALDOC LITAF OXNAD1 RPL5 SARDH LYAR DOCK8 HERC5 PELO IL4R NUDT5 RPS24 KLRF1 LGR6 SLC3A2 MTREX ATP10D LAG3 TNFRSF18 NAMPT HLA-DMB CCDC141 PRR5L SERPINB6 ACSL4 CA5B PSMC3 TUBA1B GZMA BBS2 FLI1 KLRD1 ZFP36L2 UAP1 TRIM13 YPEL3 RGS1 TNFRSF25 CPNE7 SLBP LEPROTL1 CASP8 PRKCB CRYBG1 RASA3 HMGN2 CYTH4 ZGPAT AHI1 S100A6 IFI16 RHOC BAZ2B UBE2L6 LIG1 TRAF1 SYNE2 RGS2 STK17B RPS11 IFITM2 TMEM14C CBLB CD3D RNF19A RHBDF2 EHD1 SUSD3 EVI2A CTBS EEIG1 GIMAP4 TGFBR3 PCNT SIRPG IVNS1ABP RPL37 APOBEC3F MCM6 PLPP1 BIN2 PAM SAR1A ACP5 NCF4 RPL32 TMIGD2 SLAMF6 PTGER2 KIF20B QTGAL ARL3 MATK CKLF ZEB1 ABRACL CD27 SFXN1 UTRN COG4 GIMAP7 PLEK VSIR ASXL2 HLA-DQB1 PARVG MIF IFI44 DIP2A IRF9 RPL7A C12orf75 DOCK11 GIMAP1 S100PBP UBXN4 ARL4C RNF126 SP140 NAP1L4 CXCR3 SLAMF7 USP24 NR4A2 RPL23 CENPK RAB37 PPP3CC PSAP ARL5A GGA2 FAM107B VMP1 ABLIM1 S100A10 CYTH1 RCAN3 PRR5 GLTP RPL34 DGKD CENPX CSTF2T RPL13 CRBN VDAC1 GTF3A GOLIM4 NFKBIA TOX2 TNFRSF1B TPM4 GZMK ZNF683 FCRL3 RPL4 CD200R1 LAIR1 HSPB1 RPL10A RPL26 SMC4 CD9 TNFAIP3 FKBP1A RPS3 APBA2 PFKP RAB27A RHOH A2M RUNX2 COMMD8 SNAP47 ORAI1 RAP2B FBXO32 FBXL5 SQOR CTSD PTCH1 HNRNPA2B1 RAP1GDS1 AKAP5 MX1 C6orf62 KLF3 TAB2 BTN3A1 EVL STAM P2RY10 APMAP MYBL1 PATL2 CORO1C CLNK ITGAM PLEKHG3 OAS3 SIGIRR NHLRC3 LCP2 XBP1 SP4 HAPLN3 TRERF1 IL6ST TLE5 CCND2 ITPR1 FOXO1 PMF1 ACOT7 HLA-E GAB3 LYST ITGA5 RPL19 APOBEC3C COTL1 CYFIP2 ETV1 CCL4L1 CISH XAF1 EIF3F CCDC88C HIF1A AFAP1L2 WDR37 INPP4B CYBA SYNE1 PIP4K2A LPCAT1 CORO1A CAPN2 ARHGAP9 HSPA1B RPS27A MCM4 RPS10-NUDT3 GBP1 SESN1 LAYN EIF2AK2 THEMIS2 ATP2B1 ITGAL MFNG SLC25A5 RPL31 PDIA6 TRNT1 SLC7A6 HSPA1L PTTG1 KLRC2 TTC38 LPAR6 UCP2 CD53 PTPRC JAML CCNL1 DTHD1 ANP32E APOBEC3G SAMD9L ZAP70 TNIP3 PKM NCAPH2 TOX PLEC NOTCH1 ASB2 UBASH3B ENPP4 MYO1G SEL1L3 KIF5B GLUL ZEB2 ISCA1 RPL27A YARS1 TTF2 CALCOCO1 RNF149 CCL4 SNRK HAT1 PLAC8 IFI35 INTS6L TPST2 TSPAN32 IL2RA HLA-DMA SAMHD1 CSGALNACT1 ICAM2 BTAF1 FYN CREM SYTL1 TPI1 SH3BP5 MGAT4A SPRY1 KCNA3 PRKACB MTSS1 EPSTI1 MBP RUNX3 NDUFB9 ADRB2 PIK3R5 SAMSN1 KLF6 TSPAN5 INTS7 PFKFB3 SLC1A5 HSP90AB1 PCSK7 PARK7 CD5 ZNF276 SUGP2 RPL38 NHERF1 KPNA2 PLP2 PPP2R5C BUB3 IL10RA KLRC3 TBC1D4 NOP53 PHYKPL ILF2 GPATCH8 YWHAZ LDHB EEF1G NFKBIZ MAD2L2 ARHGAP25 TIAM1 EMP3 KDM5B SLC7A5 ATP8B4 LAP3 PITPNC1 ATP5F1C TAPBP NPC1 CD47 TFDP2 NDFIP2 PAG1 HMGN1 GZMH EWSR1 C1orf56 TUBB TCF7 UBASH3A TNS3 PPT1 PTPRE ABCG1 RCBTB2 OSBPL5 TBL1XR1 TARP CTSB CLIC5 LIME1 TIMP1 DNPH1 B4GALT4 BTG3 GMDS BCL2L11 LGALS1 GSAP CCL3 IFI44L S1PR4 WNK1 ZBTB38 GAPDH CLDND1 LDLRAP1 STAT2 LTBP4 DZIP3 REC8 ITGA1 IGFLR1 USP28 PHLDA1 CD63 IFI6 DENND4C RANBP1 CEP78 IDH2 MRPL10 GPR65 RAP1GAP2 DUSP16 IQSEC1 FASLG RPL18 SHMT2 IRF7 PHTF2 TANK RPL13A EEF2 ISG15 FTL TMEM181 GNG2 STAT1 THYN1 RPS6 VDR CSF1 DNAJC9 CCR1 CTDSP2 RPS10 GNLY UQCRC1 DGKA MCM3 CDC50A TIPE2 RFC2 TTC16 RPS19 AGO2 ANTXR2 MCL1 GYG1 CD2 GZMB SIPA1L1 ADGRG1 PTP4A2 DGKH SDCBP EIF2S3 S1PR1 EEF1A1 KLF12 IFIT3 ITGB1 DUSP4 CD74 MDH1 RAPGEF6 YPEL1 ITM2A CD82 TSPYL4 DEK ITGA4 TBC1D19 ENTPD1 OASL BIRC3 AKAP11 YPEL2 CDC42SE1 SCP2 CD69 UBA52 S1PR5 CD300A CXCL13 AGTPBP1 MAST4 CLIC1 SNRPB DNAJA1 RSAD2 RPL23A GK5 PLTP RPS12 ATP6V0E2 KRT86 C1orf21 TBX21 SPATS2L ARRB2 STK38 LPP ECI2 TPT1 NUSAP1 PARP9 ABHD3 HEATR5B PDCD1 PLEKHA1 HBS1L IL21R MAST3 EFHD2 RPS13 EBP RASGRP2 BST2 CENPN LILRB1 ST6GAL1 PRKAA1 TAGAP ARRDC3 DHRS3 RPL10 PDE4D FMNL3 PDE4DIP ANXA4 SLC5A3 OCIAD2 MYL12A RPL14 PRPF40B HLA-DRB5 NAB1 SATB1 SLC35F6 CD96 ADD3 ICOS UPP1 PAFAH2 STAT6 ARHGEF12 LIMS1 RPS20 CAMK1 CAST STMN1 FOS HECA LY6E CTNNA1 WARS1 IQGAP2 ZBED2 HLA-DRA TFRC RPS5 RPL36 PTPN4 JUN GGCT CCR5 TBC1D2B MTHFD2 LGALS3 SIRAL2 P2RY11 IL18RAP SLF1 CRTAM ATM GPR25 CERKL SAMD3 NELL2 CX3CR1 TBCD ADAM8 SCCPDH GOLGA8B AGFG1 CENPO RPS18 HLA-DRB1 AHNAK DCAF5 C11orf21 TNFSF4 ECE1 PRSS23 MAPK1 DDIT4 PRR29 DDX3X PGK1 NR3C1 PARP14 TMSB10 ID2 FUT8 GRK6 KLRC1 TRAFD1 RPS8 ANXA6 CAMK4 TNFSF10 RPL11 SERINC5 RAB9A N4BP2 GALC ENOSF1 USP18 SYNGR2 TSPAN2 MTHFD1 SRGAP3 PPP1CC AMIGO2 TRIM59 CDC42EP3 PTPN22 CALCOCO2 AOAH C1orf162 TNRC6B PFDN5 TMEM200A SIT1 PRDX3 ZBTB44 CHN1 AXIN1 MCTP2 PTPRCAP TTN TXNIP TMEM167A MCM5 GPR174 PRMT2 SASH3 EIF4B CTDSP1 SORL1 SPN USP20 TNFRSF9 HSH2D FANCL SLC15A4 ITGAE AAK1 PNRC1 LDLRAD4 FANCI IL7R DAPK2 SKIL LTB NME7 CD7 ALDOA GCNT1 LDHA NKG7 EIF1 STOM RPLP2 IFNG OAS2 SKAP2 RIPOR2 SELPLG ZNF600 SLC43A3 CCND3 TC2N PARP8 DOCK10 ACAP1 B4GALT1 IL18BP RPL27 PPM1M PRF1 PSME2 SLC44A2 PYHIN1 FIBP TNFSF14 F2R VCAM1 PDLIM7 UBE2A NAAA FOXP1 RPS23 CDC42SE2 GALM SLA2 TESPA1 TM9SF1 CST7 LPXN NEDD9 PIK3CD ITM2C PDE4B CDK6 DENND4B NOL4L MYOM2 ARHGAP18 GIMAP6 STIP1 STAT4 HMGB2 TRIB2 SRGN PMF1-BGLAP EZH2 RPS29 CMC1

Column: DataSheet_3.xlsx-CRC_Pre_DEG-Unnamed_0
Genes (974): PDCD4 STK38 ICAM2 TRAT1 SGMS1 ASB8 SH3BP2 DENND2D CHMP1B CKS2 CD300A EIF3D TMEM63A PPP1R10 SLC25A5 ORMDL1 SP110 MOB3A TUBA1C SIT1 JMJD6 CD44 CX3CR1 TCP1 CHD1 OAS2 TMEM14C MFNG TMEM230 PFDN5 MCL1 PTPN18 NLRP1 SAMD3 SOCS3 PDE3B NELL2 CCDC69 PRSS23 NKG7 SOD1 REL JUND CAMK4 SYNC THEMIS2 LDLRAD4 NR4A1 IFRD1 CISH ISG20 GZMB SMAD7 UCP2 CBLB NCALD CD27 TSEN54 DNAJB1 INSIG1 GLA CD96 NEK7 NR4A2 ZNF276 ARPC4-TTLL3 MIEN1 RECQL PDCL3 CD3G CCNL1 SNX14 FLOT1 ZFP36L1 EIF1 GIMAP7 ARPC4 VEZF1 ARPC5 ITGB7 COG1 ITGB2 CREM FCGR3A HSPA5 SEC24C ZNF91 CALCOCO1 SLC25A45 EGR2 MAP3K8 CYTH1 TBCC SKAP2 FBXW5 FGR SPRYD3 MTHFD2 STAT5A CFAP20 CRYBG1 PRR13 TNFRSF1A PATL2 SLC16A1 NAB1 IFNGR1 SOD2 FLNA CYCS HEXIM1 DENND4B PRF1 DDX39B VMA22 BTN3A2 HPS1 MTSS1 ICAM1 ADH5 ABCG1 DUSP4 ZFAND2A BTG2 GGA2 RCSD1 MAP3K7 SLFN5 NXT1 POLR2A PSMB8 ARL4A NUFIP2 CD47 FTH1 BICDL1 TRAPPC2 HLA-DMB LAIR1 SERPINB6 CD38 OASL TMEM35B AHR ELL2 ZC3H12A SPN PLAC8 SUPT20H SGK1 ARIH1 RNF125 SUPT16H TMEM39A RBPJ VSIR HSPA6 LMNA HNRNPLL DDX21 LITAF NT5C2 COTL1 TOPORS ITPRIP RAP1B VPS35 FCRL3 PTMA HSPE1-MOB4 HOPX PER1 TIPARP CYTH4 CCL4L1 MRPL18 KDM6B NFATC3 SKIL TINF2 RNF19A KRI1 UHMK1 SEC11A USP15 RPL3 RESF1 BCL6 DNAJB4 TAOK3 FASLG C1orf21 VCAM1 CRBN UBC TGIF1 SELENOK TUBB COQ10B FOXO1 SDCBP ABHD17B SRGN SORL1 IL16 KCNAB2 PDCD1 CHURC1 PGK1 PRMT9 ARMC1 EIF2S3 WDR47 CHST12 NFKBIZ CHORDC1 JMJD1C MXD1 HLA-DRB1 TOB1 ZNF331 KLRC4-KLRK1 FRMD4B ZFP36 SAT1 DBNL PRR5L GSAP UBA7 RPS23 RNF139 PIK3R1 RASGRP2 VNN2 TAPBPL BAG3 LUC7L3 GBP3 ANKRD28 CCNH DDIT4 DUSP1 NCR3 GLG1 NDUFB9 GOLGB1 CCNT1 BTG3 DOCK10 SF3A3 SIAH2 OSER1 PLEK RPLP2 ZKSCAN1 P2RY10 S100A4 CD69 LPAR6 PIK3R5 PYHIN1 GIMAP4 SAMHD1 NR4A3 XAF1 ELOVL5 DEGS1 CKAP2 SURF4 ID2 TBL1XR1 AP1M1 DNAJA1 PSAP TNFRSF9 ZGPAT DNTTIP2 TADA3 PPP1R15A HSD17B4 KANSL2 LAT RAB29 ACP5 USP38 MSL2 CASP1 FOSL2 KLHDC3 TPST2 IMP3 GNAS HSP90AB1 POFUT4 ITM2C ATP5F1A XBP1 NFKB2 GZMK KIF22 JUNB PERP CYLD ICOS TGFBR3 IER2 RPS19 HLA-DRA LAG3 SRSF7 ACAA2 MCM6 PPM1M EEIG1 ZBTB38 DUSP6 METTL3 HENMT1 GPAA1 SLC38A2 BPGM GIMAP1 BCLAF1 FAM53C CHMP3 SYNE1 EML4 BIRC3 CNDP2 GMFG CIMIP2A CRTAM HEATR5B SRSF1 ZRANB2 STK16 SLC25A20 UBE2F CXCR6 SERPINB9 MCRS1 ZNF10 TSPAN32 ATXN1 SERTAD1 EVI2A IL32 PGAP1 CALHM2 TUBA1B GAPDH RHBDD2 ENPP4 RBBP4 MAP3K2 PPP2CA ARHGEF3 GADD45B GPSM3 USP28 PIK3IP1 BTN3A1 HSPA1B RPUSD3 TTC14 PXN RPS18 SDE2 PIM2 ATP5PO PILRB IVNS1ABP TUBA1A PPCS ATP2B1 TSC22D3 ZNF600 SESN1 CLK1 C11orf21 ERO1B RANBP2 PTTG1 IDI1 PLCB2 CDC25B SATB1 CD83 GEMIN7 SIGIRR PGS1 CD28 CMC1 PYM1 PAF1 NAA60 HERPUD1 DDX3X PTP4A1 STAT3 SYAP1 MYBL1 ADGRG5 CAPG NDUFS2 CASS4 ENC1 ACTR3 GPR183 PAFAH2 SENP7 FCRL6 LILRB1 PLIN2 TASOR TENT5C GPR171 ITM2A H3-3B RSU1 GABARAPL1 BRK1 AKIRIN2 S1PR4 MRPS35 NUP98 PSMD4 MYD88 KLHL6 ANXA6 ANXA4 GPR132 S100A6 C12orf75 ELF1 DCTN6 SRSF6 HSPA1A CRYZL1 UBA52 RPA2 LYST S1PR1 SPON2 SRP9 MYL12A DEDD2 MRPS21 PYROXD1 ST6GAL1 ZFP36L2 PYURF ANAPC5 UBB NHERF1 FCMR GZMH ZNF683 GIMAP1-GIMAP5 VPS8 VIM IDS TMEM204 TMF1 ZFAND5 S1PR5 YIPF5 ADD3 POP4 EIF4A2 ITGA4 CD74 H2AZ1 RBL2 KLRD1 CYP51A1 TUBB2A PCMTD2 FAM217B HSPE1 FLOT2 PLP2 HIF1A ATXN7 LIMD2 SP4 HLA-DQB1 NR3C1 EIF5 SH3BP5 VCL STK17B CAPN2 MATK STX11 BCAS2 GTF3A TNFAIP3 SIRPG ITGAM MRFAP1L1 NFKB1 GSTK1 TBC1D10C RELL1 AHNAK SYTL3 DCTN1 PTGDR CASP3 ODC1 GTF2B NOP58 CYFIP2 NCOA4 TSPYL2 ZNF32 SLC3A2 ZC3HAV1 TOB2 PEPD PRR5 HLA-DMA FOS SUMF2 JAKMIP2 TRMT13 STIP1 GPR18 ITGAE PFKFB3 SLC5A3 DTX3L PLEKHA1 CD82 CTSA MOAP1 KPNA2 MORF4L2 OSBPL5 TNIP3 ALG13 VRK3 BTN3A3 RPS6 GK5 ATP1B3 ATP5PB B3GNT2 SLA2 HMGCS1 PLSCR1 UQCR11 ADAM19 RBBP7 RGS1 SRSF3 PRKCB PNN ADRB2 BTG1 TCF25 PTPN6 TBC1D15 CCND2 CCM2 EMP3 CNOT6L SRSF2 ARLN SLFN11 PLXDC1 EIF2AK1 CALM2 C1orf162 RPL27A CCND3 DUSP5 SPTY2D1 NFE2L2 UAP1 CLDND1 MDM4 USP9X TNF SLC1A5 TAGAP HMGN4 NRBF2 ASAP1 HCST NCOA2 SLC2A3 CXCR4 TMC8 MYLIP IFITM2 TUBB4B SH2D3C GPBP1 PARP4 CTLA4 CASP8 HAVCR2 CD164 RGS3 MTFP1 SLC44A2 SLC15A4 CCL4 CCL3 NAA50 KLF6 LGALS3 BIN2 ARID5B CACYBP HECA RIPOR2 SLAMF6 TPP1 EZR TRPV2 ABHD14B RUNX3 PHTF1 MPZL3 TSC22D2 TLE5 ARHGAP25 GPRIN3 MYO1F HMGB2 KLRK1 PPP1R2 PPP1CB FOSB PAXX RPL34 CXCL13 WSB1 GSPT1 PPP1CA GLOD4 LYSMD3 MAEA PPP3CC COMMD3 STRAP MBP TTC16 IFNG SUSD3 RNF138 ZNF559 PPP1R15B TNFSF10 WDR74 MRPS31 GLRX PFN1 DDX24 MFSD11 CEP78 CERS2 DDX17 CHD9 RGS2 CYTIP MFSD8 NASP LIME1 SLC25A4 CCDC141 KLRF1 PRMT2 CDC14A MAT2A PABPC1 ZNF3 HAUS3 RNF166 PTGER4 MRPS18B SLC71A1 MAST3 RPL30 UTP14C SELL RSRC2 TBX21 SMCHD1 TFRC PTPRCAP LGALS1 ADHFE1 ZNF766 CNPPD1 RAB37 RPL31 C2orf68 BCL2L11 EOMES EID1 USP36 MYO1G SIK1 NDFIP2 ZNF267 FGFBP2 ARID5A PTP4A2 ADGRE5 PNRC1 UBE2G2 PHLDA1 PSMB10 DIP2A APEX1 HSPB1 RNF103-CHMP3 SRPK2 EFHD2 LY75 RPS14 SARAF JUN ANKRD37 AHI1 PTCH1 DENND2C CD160 AMD1 CAP1 FAM177A1 NAMPT TRNT1 ITGB1 DNAJA4 DDIT3 SMAP2 ZBTB21 SQSTM1 CENPT RAP2B HNRNPF NEU1 SAMSN1 PDE7A BHLHE40 SMC4 FHIP2A IL6ST ITGA1 PLEKHF1 AGTPBP1 SRRT PMAIP1 SCP2 BIRC2 PTGER2 LPCAT1 TES GIMAP8 TIPE2 PEX11B PELI1 SUN2 CSRNP1 LY9 IRF4 RGS19 ECHDC1 TRAF3IP3 TMBIM4 HSPA1L ZBTB1 SYTL1 RAP1GAP2 KLRC4 RPL19 RGCC CEMIP2 MYADM YPEL5 ADGRG1 ARF4 TSNAX CD247 FKBP5 STING1 RNFT1 RNF126 LEPROTL1 METRNL DSTN VPS37B PTPN22 SNRPA GIMAP5 ARHGAP30 TTN RPS3 PTPN4 CITED2 MAPK1IP1L C1orf56 ALOX5AP EGR1 OAT ZNF83 HBP1 RPL11 MYO6 ATF3 IL21R KLRG1 EIF4A3 DIDO1 IFT25 STK10 ATM CASP2 MCM3 FKBP4 APOL2 TBCD ZBED5 RASA1 PNPLA8 OTULINL SHPRH M6PR CD84 SLC25A3 PLK3 DCLRE1C RHOH GAB3 RASSF1 JOSD1 A2M GIMAP6 CD244 ANXA1 DNAJB6 SLC7A5 TPI1 TXNIP GRPEL1 PPP1R16B RPL32 ATF4 RAC2 NAE1 NIBAN1 CD55 JAML HSPH1 ABLIM1 SFPQ TARP HSP90AA1 AKIRIN1 RNF167 MAFF RPS6KA1 NOP56 ETF1 RASA3 SLC75A1 ARPC1B PDE4B SLA PSMB9 DONSON SNX17 FTL NPRL2 EZH1 ZAP70 ESYT1 CARD10 TUBA4A GIMAP2 RCBTB2 SCAMP2 DUSP2 FLI1 UBXN11 PZP TANK G3BP2 SEC22B ARHGAP1 GYG1 ACP1 WNK1 LDLR CDKN1A DUSP16 CDC42SE1 RCAN3 CTDSP1 JMY SDAD1 SOCS1 CYB5B ING4 RNF168 ARPC1A HLA-DRB5 DUSP10 PNISR HIPK1 IFITM1 CBR4 SASH3 HSPA8 RLF NFKBIA BRD2 PDE4D SLC35A4 HSPD1 GPCPD1 RAB3GAP1 HECTD3 IL10RA PIM3 B3GALT4 RASGEF1B LDHA CEPT1 APOBEC3H TNFRSF1B HSPA9 UBE2B MIDEAS ITGAL TMSB10 AHSA1 SBDS KLRB1 TTC38 PNP APBB1IP APMAP RALGAPA1 DNAJB9 LYAR CD52 RPS8 LIPA LY75-CD302 NOL12 HMGN3 ARPC5L NXF1 GZMM FERMT3 DAXX GNS TRA2B GNL3 PELO CTSW TPM3 NEDD9 GNLY DENND4A YBX3 IER5 SC5D

Column: DataSheet_3.xlsx-HCC_Pre_DEG-Unnamed_0
Genes (289): TSPYL2 GPR18 ATP1A1 RPN1 ALDH9A1 NKG7 SLAMF1 CEMIP2 GZMH IFI44 GPR137B MX1 PTP4A1 CD200R1 ABLIM1 PTCH1 IDI1 HLA-DRA ALB SF3A3 PRKACB CCL3 PDE3B HSPA1B PHTF2 RAB8B DCAF1 LDLRAP1 KLRC1 PARP8 TPM4 TTC38 CD82 FGFBP2 LGR6 PIK3R1 ITGA5 FASLG PXN SACS COTL1 ITGAM JAML OAS3 TRPV2 GK5 NEDD9 ACTG1 TRIM22 TBCD PTGER4 SORL1 PTPRM CD44 IVNS1ABP TNF GPR183 CKAP2 TANK PAM ARHGAP18 PRMT2 MTSS1 CD69 ALOX5AP ANKRD28 ADGRG5 ICOS PLEKHA1 NFKBIZ SPPL2A NEU1 PRF1 ST6GAL1 KLRD1 PBXIP1 FPGT APOBEC3G JUN RAB29 JUNB LILRB1 AGTPBP1 GGA2 ATF2 SH3BP5 ITM2C SRSF6 PTGER2 CASP8 SAMSN1 PIM2 SCAF11 FAM107B SPON2 AHNAK SERPINB9 SLA2 NUP98 DNAJB1 MPI PIK3R5 DUSP4 STK38 ITGA1 PHLDA1 MYOM2 MIDEAS NR4A2 TGFBR3 PAF1 GAPDH RBPJ PTPN22 CCL4 ZEB2 GZMB SRGN HIVEP3 GBP5 PRSS23 KLF3 ACP5 DUSP6 PTPN6 TAGLN2 DSTN PPP1R15A ATR SKIL RPS6KA1 PLEC PLXNC1 VCAM1 PTPRE ABCG1 ZFP36 PLEK MTHFD2 DDIT4 PRKCB KBTBD2 GZMK SIRAL2 IL2RB TBL1XR1 ITGB7 ZNF331 RGS2 TNFAIP3 TSC22D3 ITGAE OSBPL5 CSF1 RGS1 CX3CR1 TARP MDM2 FCGR3A CXCR4 NFATC3 CD27 DENND2D CREM STAT1 ZNF83 HAVCR2 HLA-DMB FGR CCR7 IFNG C1orf21 TMF1 CD101 GLUL TUBB CEP78 CD74 INPP4B FOS GNLY MBNL2 NFKBIA ABCB1 CNST CBLB ITM2A TAGAP THEM4 N4BP2L1 ADD3 LPAR6 MYO6 TBC1D15 FCRL3 ID2 DUSP2 ASB2 TSN PDCD1 LEF1 LYST HLA-DRB1 TRIM38 XBP1 SLA LITAF POFUT4 GPRIN3 PDE4B SIRPG IL7R SLC30A7 ARHGAP5 ADRB2 VCL BIN2 RIPOR2 SLC2A3 S1PR1 SYNE1 SAMHD1 KCNA3 TMEM63A TXK ZNF80 OTULINL TENM1 NIBAN1 USP36 EIF4G2 CASP3 TES SYTL3 BTG2 RCBTB2 HIF1A TXNIP UCP2 TBC1D4 TENT5C PTPN7 KLRF1 S1PR5 TYROBP STOM SYNE2 GAB3 FLNA DUSP1 UHMK1 PLEKHG3 SAT1 RASA3 TCF7 SELL CXCR3 TNPO3 ITGB1 GYG1 PFKFB3 FCRL6 PATL2 CCR6 AP2B1 KMT2C OASL CD28 CASC3 ZNF292 DHCR7 KLRG1 KLRB1 SAMD3 ADSS2 IER2 FAM219B PIK3IP1 ACTB CD38 UBE2F MYO1G LDHA ZFP36L1 CUL4B P2RY10 CXCR6 HSPA1A ADGRG1

Column: DataSheet_3.xlsx-NSCLC_Pre_DEG-Unnamed_0
Genes (418): RHOH CLDND1 TTN VCL STK17B JMJD1C CCDC66 MYADM TCF25 BCLAF1 PPP1R2 ADAT1 MYOM2 TANK HIF1A LTBP4 TOX CTSC PATJ TTC38 HNRNPLL TBCD CXCR4 ITGA1 TXNIP TENT5C ARHGAP15 PARVG UCHL5 CCNL1 BIRC3 PELO RIF1 CTSA ARPC4 HOPX STK38 NFKBIA CD44 NIN LTB KLRF1 CD52 CD47 HLA-DQB1 SFI1 GK5 SDCBP GPRIN3 TSPAN2 GPR155 CD28 JAML XBP1 FAM120B NFKBIZ STAMBPL1 SUSD3 PLEKHG3 ZNF331 FYB1 ZNF600 MBOAT1 UBE2F SH3BGRL3 ITGB1 PRMT2 DGKA GNAS DUSP1 CD300A DOCK8 USP28 PCNT MOB3A ALOX5AP ATXN7 ITGAM WNK1 RAB37 SELL OGT MYL12A RBPJ SLC7A6 PRRC2B RGS9 KAT6A PFN1 FTL SAMSN1 SH2D1A TSPAN32 CXCR6 SELPLG MYO1G KLF3 CD74 CST7 OFD1 IFITM2 CCNH RCAN3 ACAP1 S100A6 GSAP KLF2 PLEK LILRB1 CCR5 LITAF APLP2 NEK7 ID2 NHERF1 RAPGEF6 ACAA2 SPON2 CCDC141 PTGER2 HLA-DMA ACTR3 GLRX PARP14 SLF1 ARHGEF3 SYNE1 GOLGA8B ICOS SENP7 FLI1 XCL1 MTSS1 NKTR FCRL6 PLEKHF1 CAP1 CDC14A WIPF1 ARID5A EVL GNPTAB RNF19A SPN LDHA CBLB CHD2 PDE7A STING1 CCL4 CALHM2 POFUT4 LDLRAP1 ITGAE ZNF101 ZEB2 TIGIT GZMK FLNA ITM2C PLP2 VIM CX3CR1 FGFBP2 PRF1 TIMP1 RCBTB2 RGS1 DZIP3 USP9X HLA-DRA DDX17 PDE4B CCL3 ANXA6 TMSB10 TPST2 PPP3CC RAP1GAP2 RNF166 CKLF-CMTM1 IFNG MYO1F TNFAIP3 RASA3 DENND4B SYNRG ADD3 RPS19 CD84 ITM2A P2RY10 LEPROTL1 PDE4DIP GNG2 GZMB PSAP LAIR2 ARAP2 ADAM10 CYFIP2 ELMO2 PATL2 UBASH3A CTSW IL6ST PFKP TLE5 CCR7 SIRPG PIK3R1 BTG1 TRPS1 PHACTR2 ZMYM2 SASH3 GALM CAPG ITGB7 NR4A2 TGFBR3 ZFP36 PTGDR TTC39B TNFSF10 MCUB GLUL CLIC3 EPB41 PVRIG JUNB ADAM8 RASGRP2 FHIP2A RIPOR2 NFATC3 LPCAT1 AXIN1 CCDC69 ADGRG5 RASSF1 COA1 TCF7 PCNX2 LYST CCL3L3 THEMIS2 BBIP1 PPP1R15A B4GALT4 CALM1 TBC1D2B RAP2B PRR5 CCND3 CD244 GPR65 PRSS23 APMAP ADRB2 PLAC8 TMBIM1 CDC42EP3 OXNAD1 MYCBP2 RGCC FGR GNS BIN2 UAP1 PTCH1 CRTAM TNFSF8 UCP2 DTHD1 LAIR1 LGALS1 TRAF5 NCALD JUN PXN C12orf75 TES ADAM19 DSTN TNIP3 KLF6 C11orf21 ARRDC3 GPR171 CRBN PPT1 S1PR5 EMP3 FCMR CMTM7 SPECC1L UBXN11 CD82 ABLIM1 GPR183 GCC2 STK17A CEP78 CYBA EML4 ITGB2 SYPL1 CKLF BTG2 EBP TC2N GALC EFHD2 SYTL1 PTPN4 FBXW5 CYLD DGKD C1orf21 KLRG1 S100A4 SCP2 HIVEP3 SKAP2 ITGAL CREM LGALS3 IL7R TFDP2 BATF CNOT6L TTC39C KMT2A EMB PAG1 DUSP4 PIK3R5 TARP IFI44 TBX21 RPA2 NELL2 CCL3L1 GNLY OCIAD2 TRAT1 PPP1R16B LPAR6 DOK2 GABARAPL2 KLRC1 RAB29 CAMK4 ARHGAP18 SH3BP5 SAMHD1 ANKRD12 CXCR3 FKBP5 CCL4L1 FOS ADGRG1 GGA2 FCGR3A ADORA2A S1PR1 SEL1L3 RAP1B NUCB2 CYTH4 C1orf162 PTPN18 FOSB ABI3 IFNGR1 YPEL5 NME7 GCHFR SUN2 EEIG1 DDIT4 ZEB1 DUSP2 TTC16 CYTH1 SERINC5 OSBPL5 MLLT3 SRSF7 COTL1 GTF3C1 SARAF GZMH PDCD1 CAPN2 RPS6KA1 KLRD1 GYG1 ARPC2 CD27 MSN NKG7 TBL1XR1 PLEKHA1 PBXIP1 RHBDF2 PDCD4 CD69 INPP4B RGS2 DNAJB1 TPP1 CD3G FCGR3B SKIL YWHAQ CD96
